Paper: PMC12318776
Gene lists read by software from the paper's tables and supplementary files (Rummagene). Names were converted to human gene symbols, whatever the organism studied; row order is not kept.

Column: 41388_2025_3461_MOESM1_ESM.docx-1-Gene
Genes (15): CCN2 CDH1 CDH2 EPCAM FAP GAPDH IGFBP3 KRT19 MMP3 MUC1 SNAI1 SNAI2 TWIST1 VIM ZEB1
